Source: Rummagene, which extracts columns of genes from supplementary tables. Genes are given as human symbols even where the study used another organism, and not in the table's order.

Genes (1364): MAP1A, PALLD, GBP6, BAMBI, ENDOD1, PCNA, CTSD, BEND5, MYORG, PLXDC1, CREG1, SLC16A1, MINDY1, ALDH8A1, P2RY6, RPS14, BTNL8, TMEM255A, CD72, EAF2, KAT2A, WDR12, CHIT1, CLDN3, BANF1, FBXO22, KYAT3, FZD7, RSAD2, NLGN2, BSDC1, EIF5A2, R3HDM4, OR2T8, PPBP, XPO7, ABCC3, RNF113A, MDM2, LYVE1, TBL1Y, UBE2O, SLC7A9, TENM1, RPL27A, RAB3C, RPSA2, GP9, FMNL2, PAQR5, DRC8, RPL30, SLCO2A1, TRIM2, NFASC, DMTN, ANKRD20A1, SHROOM3, SLC6A9, GAREM2, C1QBP, GRAP, PYHIN1, TM4SF20, ICAM4, CHST5, ZNF493, APOBEC3A, CATSPERG, ADARB1, ASPM, TIMM8A, SEMA6A, TENT5C, CIRBP, TBC1D4, PPFIA2, SGIP1, MPST, PGA5, PANX2, BTBD3, IL22RA1, XYLB, ITGA2, IL10, TECTA, SHLD1, CD3G, RAP2A, ARHGAP8, CXCL12, SSTR3, C1QB, GPR55, GRAMD1B, TSR2, C1QC, PRKAB2, NR5A1, PF4, CDKN2B, SULT1C3, SLC22A23, CCDC80, ARHGAP32, CDH1, PTCH1, C1QA, MAP4K3, USP17L25, SNTB1, RPL34, PKHD1L1, VMO1, REEP1, H2AC20, ZER1, RNASE6, BNC2, CLECL1, TRIM58, SLC27A3, NETO2, FBXL13, ARHGAP21, USP13, RNF10, EI24, ARHGAP24, IFNL2, POLD1, NALF2, FGF2, NRG1, ADGRG6, GNGT2, AMIGO1, KIF15, DES, ASAH1, BBS5, TM4SF1, BTC, ADAMTS13, SLC22A17, SLC22A16, BIRC3, ENDOG, HES4, TNFRSF25, ZNF124, TNFRSF13B, GYPC, SPDYE6, ACER2, HOXA7, STAB1, E2F2, EXPH5, DSC2, VNN2, IGF2BP3, FKBP4, MELK, CCNYL1, PINK1, ULK2, MCM8, PSTPIP2, DCUN1D1, CMPK2, TMEM183A, HIPK1, AXIN2, SMOX, CD300C, EPAS1, CCSER1, H3C6, TMEM176B, IL21R, SRR, ODC1, MS4A7, TNFRSF10B, PTCRA, CASS4, NCKAP1, SPRED2, ZNF749, NCKAP5, MAP3K20, TFCP2L1, FCER2, ABLIM2, NXPH3, CRPPA, GPC1, CDC50A, ADRA2A, CX3CR1, AKR1C3, CABLES1, CLTCL1, LRTM3, NDST4, SIAE, RPL8, LEF1, AGAP6, OR3A1, PRKG2, LILRA1, FN1, HES1, WDR86, HSPH1, DIAPH3, CCDC107, XKRX, STXBP6, PRLR, HSPA1A, RPE65, CAVIN1, RNF182, TSPAN2, RPLP1, PSMD9, SLC12A3, HDAC11, PDE8B, HDAC9, BCL7A, HRK, TTC24, DCAF12, TNS3, RMND5A, COX8A, NAB2, C1QTNF1, EIF1B, AUTS2, TFEC, FAM81A, IGF2, GMDS, PADI2, CRIP3, MTSS2, FAM110C, DLL1, ZFYVE28, REG3A, TMEM171, PALM2AKAP2, SERF2, CFAP251, TAF4B, BUB1B, EPOR, HPD, EIF2AK1, NAV2, DUXA, TRO, BMERB1, PDE9A, ARL4A, HTRA1, RFX1, GCNA, PHLDA3, IFI44, TARS3, ACKR1, TOB1, TMCC2, RPL38, GPX4, USP17L29, SELENOP, TLCD4, LRRC32, CLCF1, RASGRP3, CXCR5, RFX2, KIAA0319, KLK2, ATP5F1E, STK11, OSBPL6, ALDH3B1, CIITA, CEP170B, RADX, RPLP2, FHL1, DDB2, SNX22, OR6B3, UBXN10, POLM, ANKRA2, KEL, GYPA, ATP5MJ, BHLHE41, KIAA1958, SPOCK2, ERMAP, SAMD10, ZBTB44, RPS19, IGF2BP2, RUNDC3A, TMEM150B, PMEPA1, JCHAIN, GFRA2, TBCEL, LGMN, ANTKMT, PTP4A1, GRIN2C, P2RY2, GFOD2, C1R, CLIC2, ADM5, PRKAR2B, TEX50, CD40, DACT3, ALOX15, STON2, KCNN4, TNFRSF19, ASCC2, CD163L1, FAM149A, DUSP3, BABAM1, MAF1, CD1C, GAS2L1, DNA2, NCOA4, OR2J2, DPEP3, GOLGA6L7, PPM1D, RASGRF2, TCL1A, NKG7, MAPK11, ATP6V0D2, DST, SOX4, ZNF165, CARMIL1, DAB2, F13A1, CA1, UROD, MYCL, RGS18, SACK1D, OR1J1, THOP1, CDC34, PMP22, MEF2C, TSSK3, ADD2, FANCL, LEPR, KNL1, ABO, KCNH2, KIAA1143, CTTN, CNR2, MZB1, AQP1, KLF1, DPEP2, SCARB1, GSDME, MYLK, SPTA1, HADHB, RASSF4, MXRA7, BCL11A, ABLIM3, EML5, CDH17, TERF1, VWCE, TRIAP1, NEGR1, GABARAPL1, BNIP3L, TIAM1, CA3, P2RX7, FPR3, MBNL3, ITGA2B, CCDC15, MAPK12, SLC26A9, CYB561A3, ASB9, OSBPL10, ZNF91, FHDC1, TMEM132B, REEP6, NDUFA1, GABARAPL2, TULP2, GPHN, RPL18, ATP5MC1, CCN1, SGO2, TMIGD2, TMEM178B, REPIN1, AHSP, ZMAT3, LGALS9B, ZNF385B, TCF4, ACP1, PXDC1, GPR141, TMEM158, TPT1, YOD1, VSIG1, P3H2, SEMA4B, GUCY1A1, TMEM273, UST, CEP89, TBC1D9, TUSC3, ID2, SELP, EGF, WDFY4, FRMD5, FNBP1L, PER3, SLC40A1, SDHAF1, ARPIN, ZKSCAN3, SLC48A1, RCL1, POC1B, CYP2U1, HSPD1, CEND1, AMFR, PDK4, CAV1, PARVA, OR6C1, PHOSPHO1, GUCD1, CCL5, CCDC180, DOK6, CAND2, DEPP1, HIF3A, FTL, MYL9, RPS7, CCL21, TGM2, ILDR1, TANC1, SERPINB10, GUCA2B, TNFRSF8, ICOSLG, SMPDL3A, LYRM9, FABP4, EHHADH, BMP2K, CD28, JCAD, LILRB3, FCRL5, IL24, PBX1, GP1BA, DFFB, GCNT3, TRAK2, TRIM35, GFI1B, TRIQK, ABTB3, RPS21, MACO1, DTX4, SGCB, CD52, IQUB, ANKRD65, ADAM19, PROC, SUMO3, AXL, WNT7A, CNIH3, GLRX5, RHCE, TRIM45, TNFRSF13C, NECTIN4, NIBAN3, SRGAP3, PATJ, SERPINB4, KCNN3, CCDC152, CCL22, SLC26A8, KIF25, EFR3B, WHRN, PPP2R5B, CDKN1C, RBM38, BLNK, PRKD1, PRAG1, SFRP5, MYOF, GAL3ST4, SFXN3, GTSE1, FAM174B, BACH2, UBALD2, MICAL3, GRAMD1C, SPTBN1, SLC43A1, CR2, GAS2L3, TUBB1, ZNF219, SPATA9, DEPDC1, PIP5K1B, IRAG1, CCND1, PSMD4, F12, ZNF366, PTP4A3, TMEM69, BTG3, APOBEC3C, AK7, FILIP1, WASHC2A, SIAH3, HVCN1, NOCT, BCL2L1, SERPINE1, OTOG, H1-2, RGS1, H1-6, IRF4, TMEM51, PLCL1, FECH, XRCC2, PADI3, TYMS, CD1A, MTCL2, JAKMIP2, STX1A, FBXO43, CD300E, SEMA3C, INAFM2, PHKA1, FBXW2, TSC22D1, GOLGA6L10, PPFIBP2, FOSL1, TRIM67, GYG1, ALAS2, PTS, WDR25, PHLPP2, EPB41, L3MBTL1, RPL37A, KMO, SMC1B, SCUBE1, TRIM22, PAX5, RND3, IL31, ACADL, MAFB, PTGS1, CDON, ADA2, ARHGEF37, ALDH1L1, RPS17, ZNF860, ARFIP1, SELENBP1, OAZ1, PF4V1, LAMA5, MX2, FAS, PPP1R14C, FADS2, ZNF736, ATP23, ZNF831, NIPAL4, HBA1, NEDD4L, YPEL3, PDGFRB, GNG7, MFGE8, LDLRAD3, CXCL16, PIH1D1, NIPAL1, KIF18A, RASA4B, SMPD3, BEND7, ENOSF1, ELFN2, XPNPEP2, EFHB, BSG, LTBP3, AEBP1, ANKRD6, SASH1, GNG14, ANGPTL1, ADGRL4, SPATA6L, CD33, NCAM1, BACE2, FN3K, RAP1A, MGAT3, RANBP10, NAA80, EGFL8, ZNF595, RGMB, YPEL4, H4C11, KLRF1, WIF1, THBS4, ABCC2, LDHAL6B, KLF4, AQP3, SYT9, SLC6A16, UCK2, SELENOK, EPHX1, PRB3, NME2, NCAPH, BMPR1B, CIT, WNT10A, SVBP, FLT3, NRG4, PLXNB3, GJA1, TCF3, RPS18, RPS10, KCNG2, FZD2, MFSD2B, BLK, MUC12, DNAI2, AZU1, MXI1, GM2A, HERC5, GPR42, RTN4R, MX1, TNFRSF9, ENC1, E2F1, PTPRK, CCR6, GPR15, TMC5, GAS7, RAMP1, RPL10, ISG20, PDE5A, FUZ, PPP1R1B, ITPR1, APOL1, GPR183, SLC4A10, TMEM14C, RNF152, PSEN2, PPM1A, ARHGEF3, SIGLEC12, SAMD1, SCARB2, SYNJ2, RCVRN, KBTBD11, RNF11, ACKR2, ROMO1, SLC5A2, TKTL1, NSG2, NDUFA2, MYBPHL, SLC29A1, CTSC, EBF1, CYP27A1, SAP25, FXN, TPPP, HECTD4, OR4D10, CD248, KIF23, CFH, BHLHA15, DENND2A, TARM1, DIP2C, ST6GALNAC5, BET1, EHD2, PON2, RPL11, PET100, PRSS21, DACT1, SMIM3, MPIG6B, MPP1, FAU, CACNA1B, LZTFL1, RFX4, MEI1, NAPSA, GPR25, EQTN, RBPMS, SSPN, CLEC1A, FBN2, INSIG1, MYC, IRF8, DNMT3L, SLC25A24, AP4S1, HS3ST1, STRADB, PPP2R3B, SNCA, NPM3, MSL3B, SCN2A, FCER1A, BPGM, TIGAR, FBLN2, NCEH1, KIF14, ROBO4, PRRT1, FIS1, COX20, HMBS, OSR2, HACD4, TCF7, BBC3, DGKG, PRTFDC1, RPS27, LDB3, NUPR1, DDN, ISCA1, HCN2, FAM204A, GP1BB, SLC25A39, PPP1CB, TRPM6, NDUFA3, TIMP3, EPB42, HTR7, ZNF709, PXT1, RBM4B, SAMD12, MKRN1, STARD10, DNAJB9, MSR1, HSDL2, TGFB2, RAB3IL1, OR1C1, TLE1, TIMP1, PKP2, MBOAT2, CBFA2T3, UGP2, RPL23, SLC15A2, ITGB5, CD19, BAHCC1, MAP3K9, IGF2BP1, RPL21, POLH, IFI44L, RALGPS2, ANK3, CLEC1B, CALY, TUBA8, MYO7A, GPSM1, FOXO3, LUC7L2, PKLR, ANGPTL4, CCDC50, CLU, CMKLR1, CCL4L1, HSPG2, LIPN, CYB5A, SLC5A3, ANO1, SRRT, CEMP1, CCS, LIPC, F2R, CDKN1A, MPC1, HBQ1, ARMCX4, CD163, FKBP8, METTL24, BAIAP3, ADAM20, COL6A2, XK, TESC, RIOK3, RIMS3, E2F7, ECT2, OLFML2B, KCNQ5, GAPT, FOXO4, CD226, FCRLA, SF3A2, TMEM98, CD79A, FGFRL1, LY86, TCIM, UBA52, ART4, C5, CCDC141, CPVL, UBXN6, EPHX3, STRBP, RANBP3L, RARRES2, KIT, CLEC10A, NFIA, TRIM10, PTX4, ZNF175, PIWIL1, GPR160, GZMB, HBM, RPL18A, RHBDD1, YES1, NBN, OR56A1, BBOF1, EIF5A, UBAC1, FGD6, SELENOM, POU2AF1, TNNI1, TEKT2, DRD5, SMIM1, GSTM3, STARD13, PRKAR1B, SUSD4, CD1B, DOCK4, F8, CCR2, NKD2, LAPTM5, TMEM40, SULT1A2, DMD, SLFN14, SYNGR4, OSBPL3, CDK5R1, KIF21A, CA13, FRA10AC1, RPS29, AFDN, AFF3, CDCA2, DCP1B, C3AR1, MYL4, CD70, MKI67, IGSF9B, ZNF418, ESAM, ATP1B1, TAL2, KCNJ14, GPX1, ORC1, NPRL3, CCNG1, TSPO2, ITM2C, ROBO3, NOSTRIN, CLNK, KLRD1, WLS, EYA2, ZNF229, CD22, XCR1, PIK3R6, UNC5B, ITGAX, TROAP, CD109, FZD1, EDAR, DPF3, SLC4A1, CATIP, DTWD1, TNS1, ERO1A, IFI27L2, ITGB3, ADAMTSL5, HGD, MRPL27, LRRC61, ZNF467, TMEM213, CLPX, SLAIN1, OR1E2, PLA2G2D, CD300H, LIMS2, BMP6, CAPN2, TIE1, PYDC5, ABCA13, MIPOL1, TLR10, ATP9A, CDH2, GPR146, AFAP1L1, TSPAN7, DNAI4, CBS, S100A8, RTN2, WASF3, RABEP2, FCRL1, CD68, FBXO7, PLPP7, CAMSAP2, ENG, SESN3, ATF3, RCAN3, JOSD2, RBX1, ZNF423, GUCY1B1, COX7B, RPS15, GSTO2, MRAS, H2AC7, SHANK3, PRDX2, NEO1, ISG15, CR1, ITGA11, CRACR2B, LGALSL, FCMR, BLVRB, NFIX, ZNF417, EHD3, IRAK3, CNDP2, NLRC4, STARD9, RPS20, SVOPL, ROBO2, ZNF579, DEPDC1B, MAPK10, SLCO5A1, ADA, GPC4, PNPLA2, MPP2, GZMM, RAB30, UBB, P2RX5, KANK2, FRMD4A, HHLA2, CEACAM6, SLC2A10, CTH, AEN, LPL, CENPV, HBZ, OR2M7, RPLP0, MCOLN2, SLC6A4, EPHB1, VAV2, PLD4, FFAR4, SLC44A5, MIMS2, NARF, OR2D2, ANPEP, NR4A1, COL4A6, ARHGAP18, LRRC18, P4HTM, GCNT2, ELOB, TP63, AP1S3, NIBAN2, NUSAP1, BDKRB2, MCOLN3, MET, NBEA, P2RY12, TMEM95, KLHL14, NFIB, SLC25A37, DTD1, PROS1, EPHB3, SCO1, APOBEC3D, TUBB4A, PRKCA, TCP11L2, MAP3K21, ACSM3, EGFL7, EEIG1, GNG11, COL4A5, DDI2, GRAMD4, NAV3, LTA4H, FAXDC2, NPR2, RETNLB, RPL41, PDCD1LG2, SULT1A1, CENPL, CELF6, TNXB, MNS1, SLC1A1, RAMP2, DNAJC6, TFR2, SPARC, TREML1, NACC2, DUSP2, MYCT1, SYT3, NOX1, FAM167B, MREG, SMDT1, DBN1, CLDN11, B3GNT7, ANO2, SEC14L5, GGA2, RNASE10, VSIG8, H2AC21, NR4A2, PRSS22, H2BC9, ASCC3, TFDP2, PEAR1, LAMTOR5, GIPC2, SYNDIG1, KIAA1549L, DDB1, PKIG, CD79B, KIAA1549, TRIB2, VIPR1, TMEM26, MAPK13, BAX, TUBA3E, H2BC17, C2CD4D, ZNF391, HAVCR2, IFRD2, COL9A2, TBC1D22B, SCAMP5, AGBL2, MBOAT4, ZP3, COL4A4, CCNI, ST8SIA2, HSD17B12, LCA5, ZNF135, CDH20, TM7SF2, RPS12, EIF4EBP1, CLEC4G, DUSP5, AMDHD1, BLOC1S1, ZSCAN12, LRRC15, DLGAP5, NFKBIZ, ZNF697, CXXC5, RPL17, IFI6, ARHGEF10, TEX2, FLVCR2, SPECC1, CCM2L, PAQR9, ADIPOR1, SOX6, KCNMB4, MELTF, HDHD5, DENND5B, FCRL2, MS4A1, MOSPD2, ABCB4, PLEKHB1, DSC1, SDC3, RPS28, MAP3K7CL, TENT5A, ECM1, EFCAB12, DLGAP1, ATP6V0C, BCAT1, RABL3, BTLA, SLC25A38, PLS3, TCF7L2, RFTN2, ST8SIA5, IFNLR1, CADM2, ADAP2, PC, SLC14A1, ASPDH, SLC2A5, ITLN1, PNOC, H2AC16, GPR153, ACSL6, RASSF6, WASF1, FBXO41, CAV2, WDR83OS, PBK, TJP1, TRIM51G, ARHGAP6, SIGLEC10, S100A1, KNTC1, PLK2, RAB6B, GUCY1A2, SEMA3G, RPL37, ZFP92, RPS27L, UBALD1, MEIS3, ZMYND15, RAB27B, HYAL3, CDC25C, GPER1, SNAI3, PCYT1B, GPSM2, DNAI3, MILR1, PRR11, MLLT11, CLEC17A, NRGN, MRPL32, RPL13A, IER3, NDC80, VWF, ZMAT2, DLK1, DEFB1, RNF212B, TIGD4, TMEM231, ELOVL7, TGFB1I1, TMOD1, BANK1, CALCOCO1, EDA2R, RGS6, TFPI, CCR7, SKA3, RPL36AL, RBM3, NXN, PIDD1, KIF26A, CRMP1
Column: 12967_2026_8485_MOESM5_ESM.xlsx-ST2-Unnamed_19

Genes (1380): PRSS57, ACAN, DPEP3, SERPINE1, PIP4K2A, ANK3, CD3G, MRAS, SELENOP, KLHL23, CMTM8, PHKA1, MYH6, PRDX2, CDC25C, HSPA1A, KCNN4, GBP3, NMRK1, SLC5A3, MCM3, NHERF2, ITGA1, NPRL3, PEAR1, EVC2, PSD3, BMPR1B, IL18RAP, CSTB, RAP1A, CA13, PTPN18, CCNI, P2RX1, FBXO7, BANK1, ANKRD65, CLEC4G, NMUR1, SASH1, PYCARD, ACKR3, CLU, GSTO2, LDHAL6B, EPAS1, XKRX, HTR2A, MAPK12, CD40, TUBA8, SCAMP5, CAV2, ZNF358, RPL27A, ASCC3, CDKN1A, TRIM67, DHRS2, ITLN1, DSC1, LGALSL, GZMB, ART4, PCYT1B, PCGF2, SPDYE6, PGM2L1, WRN, LDB2, MXI1, MAPK11, DISC1, HS3ST1, TXNDC16, OSBPL6, FEM1B, TSPAN2, MMD, SYT15, ACKR2, C1QB, CCNDBP1, DST, PLAC8, GPR15, KLRF2, ARPIN, PPM1E, TMCC2, SOX18, SLC16A1, GYPC, MKRN1, CR1, NOX1, LPL, GCNT3, AXL, WNT7A, CEP20, UBB, PLPP2, PRKAB2, SEMA4B, ABCB4, DNMT3L, FOXO4, KLHL14, PPIF, WIPI1, VNN2, PNP, GNG10, POLH, ZFHX3, EVI5L, IL22RA1, CLDN5, RADX, ENG, DSC2, BMP2K, KLRD1, GPSM2, ALDH1B1, CDC45, MROH7, S100A16, HIPK1, CD6, EHD3, OR4D10, CCSER1, TBC1D4, THBS4, RASSF4, BACH2, SPTB, SLC25A11, GFI1B, CTSE, RUFY3, RHBDF2, SLC7A5, ZNF709, DYNC2H1, TLR10, ABLIM3, FCRL5, MYZAP, ALAS2, PTGS1, RAB39A, PTGIR, KIAA1958, TFEC, A4GALT, GZMH, BTLA, NALF2, UROD, EXPH5, ISCA1, ARHGAP24, CMTM5, SNRPA1, TNS3, C1QA, TSPO2, GPSM1, TMEM255A, NOTUM, EQTN, MAP3K20, CDH6, MIMS2, DMD, TSC22D1, CIITA, AEBP1, GP1BA, SCARB1, PLCB2, FGD6, TRIM10, ZNF219, FADS2, KCNA5, ADCY5, NR5A1, SLC17A7, ST8SIA2, ADSS1, SRC, BEX1, OLFML2B, MRPL27, TFPI, AP1S2, TMIGD2, SERF2, SOX4, LRRC15, GPR135, KCNN3, ACVR1, CA1, TMEM64, GAL, HTR7, KBTBD11, OR4D1, SYNGR4, ITGB4, TMEM95, SLC22A16, AMOTL1, AEN, RGS6, CXCL16, BET1, TEX2, SPTA1, TMED8, GCSAML, HSPH1, BPGM, SCHIP1, PLXDC2, PITHD1, SRR, E2F2, KLF15, TCEAL9, RPL10, KCNQ5, THG1L, RBX1, AQP3, SCARF2, NGFR, WNK1, MPP2, PLXDC1, HSD17B12, HSBP1L1, CD226, LDLRAD3, ACSL6, CLEC10A, ORC1, ZDHHC23, MAFB, SLC6A9, H4C11, HES4, KCNMB1, OR5M3, MLLT11, MTCL2, CREG1, TMOD1, SORD, JAKMIP2, GPCPD1, SEC62, PHLPP2, ASAP2, IRX3, PLA2G2D, TJP1, ADA, CPQ, TIE1, BEX2, SLC12A3, GNG11, SLC26A3, GP9, TSTD2, RFTN2, CPEB1, AANAT, ITPR1, C1QTNF4, DNAI3, CSPP1, AKAP6, HDAC11, TSHZ3, CD1B, FCER1G, RRAS, BCL2L1, GLTPD2, COL6A1, ZFP92, GPT2, CMAS, WDFY4, MECOM, FGFBP2, SPDYE2, TSSK3, STS, C5, CDH20, ILDR1, CPVL, NFIA, GPRIN2, SMAP1, PXDC1, ANKRD50, SLC43A1, TXNDC5, MYORG, ZNF367, ZBTB44, PAQR9, MSR1, LIG1, GPC4, HECTD4, DEPDC1, RHCE, CPT1A, PRKCI, PIP5K1B, MS4A1, NEGR1, XPO7, ATP1B1, SAMD12, NLK, MPC1, TECTA, OR5B12, HVCN1, NUDT4, RPGR, USP17L25, FCRL4, INSIG1, CDH2, IL21R, TMEM255B, MYC, TNS2, WNT16, STMN1, AFF3, CST7, EPB42, DCAF8, PC, BHLHE41, TCIM, IRAG1, TBXA2R, GFAP, APOD, GSDMA, IFNL2, ANKRD62, CCN1, KPNA5, ZNF423, FN3K, ERMAP, SERPING1, NBEA, BEND5, OR1E2, CD40LG, FCMR, ARHGAP6, STAB1, CRMP1, TFDP2, FILIP1, ACP1, BAIAP3, BTC, PMEPA1, P4HA3, PRKAR2B, STON2, RNF152, SOX6, KLK2, XRCC2, HSPG2, APOL2, COL6A2, E2F1, PIH1D1, CD86, CD70, RAMP1, CCDC92, NRGN, PLAT, IL12B, CAPN2, PPFIA2, MYO7B, GFRA3, SFXN3, ROMO1, BCL7A, SLCO4A1, CACNA1B, ANGPTL1, EIF4EBP3, MYCT1, SESN3, RFPL1, SIRPG, DNAI2, ENOSF1, USP17L29, SHANK3, PLEKHG1, EIF2AK1, P2RY1, IGF2BP3, ITGB5, SSPN, ELOB, TAF4B, RPLP1, CXCL10, DES, HADHB, POLM, RANBP10, RNF11, ATP5PD, DDAH2, MS4A7, LDB3, TRIM15, COL4A6, SPIRE1, SULT2A1, MEI1, FLT3, GXYLT2, PIDD1, EDA2R, ABLIM2, UBALD1, NOSIP, LYRM4, PSTPIP2, RAB27B, RBM38, OTOG, RNF10, HGD, ZNF114, GABRR2, ENDOD1, DLK1, CLIC2, LY86, IL10, CTH, SEC14L5, BAG2, SECTM1, TMC7, F11R, FXYD5, OR1J1, ARL4A, TACC2, PLK2, BSN, LRRC25, CAMTA1, DMTN, TCF7L2, SEMA6A, FKBP8, CEP170B, ITGA2, CDKN1C, CDKN2B, PCNA, XAGE5, GLYCTK, ENKD1, CREB3L1, DEPTOR, EDAR, CENPS, NCOA4, SULT1C3, GPR20, PPY, GKAP1, DECR1, SDC3, UCHL1, SLFN14, ANXA5, CAPN3, WARS1, CALCOCO1, RIOK3, EBF1, OR8A1, CNDP2, XYLB, COL9A2, SLAIN1, HDAC9, TMEM63C, BCAT1, MS4A8, SPCS1, TMEM40, HBZ, BBC3, PLIN3, SOCS1, JOSD2, EFNB2, CA3, CD79A, OR2A25, ACSM3, FAS, MSL3B, TMEM14C, SPN, ASPM, PPBP, BSG, TESC, SPATC1, ELFN2, PROS1, CCND3, PROSER2, AGAP1, LAD1, PHOSPHO1, TRIAP1, OR2M7, BATF2, DLGAP1, CCDC188, ZSCAN12, CCNG1, SWAP70, TIMP3, RBPMS2, RASGRP3, TMEM278, TRIM59, SPTBN1, FADS1, GMDS, SAG, TIGAR, SLC41A2, UBE2O, SLC40A1, PDZD4, FAR2, XCR1, MICB, GNLY, FGFRL1, FAM167B, FBLN2, EGFL7, BIRC3, ANPEP, BLK, CST3, TEX50, GSTM3, NEXN, ZMAT2, PSMD4, BTBD3, CISD3, SLC4A1, PIK3R6, ACOD1, PPIC, NENF, ARHGAP18, ESAM, OR6B3, ZNF418, PLLP, SF3A2, TSPAN13, CD55, HBM, GAL3ST4, REEP6, LYNX1, KLF4, LUC7L2, FBLIM1, KCNMB4, CPEB4, XKR6, CLEC5A, RAB3IL1, AMY1B, MCOLN3, NCAM1, KCNH2, SLC16A2, FKBP1B, FOXO3, APOBEC3A, TFR2, FASLG, TRPM1, STX4, CD1C, CCL4L1, RXFP2, CDT1, GAS2L1, CTTNBP2, EPS8, USP15, CD274, NAV3, RAB3C, ADAP2, WASF3, ANK1, TANC1, CLPX, ADGRG6, RNF14, DNA2, FCGR1A, CDC6, PDZD11, LRRC3, S100A10, CCDC15, DSCAML1, CD300C, MMP24OS, TFAP4, FLNC, CDK6, ZNF648, HMBS, LUZP1, DLL4, GAREM2, MAP1A, NEURL3, CTTN, CTSC, HTATIP2, NAP1L5, CDH17, AMFR, STARD8, SLC29A1, GYG1, SCO1, FANCB, CATSPERG, RHBDD1, F2RL1, P2RY12, P2RX5, MBNL3, TINAGL1, SLC22A17, CXCR5, ANO2, ITGA2B, DENND2A, FBXO9, S100A2, JAM3, RHOBTB1, FADS3, NEFH, NECTIN2, RWDD3, FNBP1L, ATP1B2, IQCK, BEX3, SPARC, PDCD1LG2, LIMS2, ZNF366, TTN, NAA80, PINK1, ALDH1L1, BNIP3L, PTCRA, F2R, IFRD2, PIK3R3, DACT3, GTF2IRD2B, DDN, ACKR1, TBCEL, MEIS1, KANK2, TMEM183A, ST6GALNAC3, RALGPS2, RSU1, HRAS, NSG2, KIF18A, DSE, RTP4, PADI2, COL4A2, STK11, TTC24, ROBO2, PKHD1L1, RPL21, TNFRSF10B, IRF4, SHB, ATP6V0D2, DGKG, FRMD4A, RUNDC3A, STARD9, DEPP1, PADI3, DLG4, IL1RN, SLC2A10, TBC1D9, OLR1, CCR7, THBS1, SRL, GABARAPL1, CCND2, IFT57, WDR83OS, GGA2, FHL1, FAT4, ECM1, PRAMEF1, SGIP1, VCF1, MTSS2, ANKRD18B, RPS27L, NOSTRIN, APOBEC3D, LINGO1, DYRK3, PTX4, NRIP3, SVBP, FIS1, OR2D2, PRAG1, YAP1, IL24, GUCY1A1, F12, TGFB1I1, CMA1, TMEM138, TCEAL8, KIAA1549L, YES1, DRD1, ACTA2, HSBP1, RAMP2, SPECC1, EGF, PPOX, DUSP5, PSMD9, ASAH1, OR3A1, RAB6B, CDKL1, TIPE1, ZNF532, RXRG, SCARF1, INAFM2, SLC30A2, SLC48A1, OR56A1, VCY, MYOF, DIP2C, IGF2BP1, AKR1C3, CD79B, FHDC1, CISH, FCRLA, PROX2, HMOX1, AQP1, SHROOM3, NEDD4L, RYR1, ETV7, OSBPL3, B3GNT7, E2F7, HECW2, GJA1, PAQR5, ZFYVE9, RBM4B, GPR183, KIAA0319, NACC2, FABP4, PLPP7, GALNT9, TMEM158, FHL2, UBXN6, SPRED2, CD68, ASPDH, ABCC2, BCL6B, SELENOM, TUBB6, ABCB10, UROS, TMEM132B, RARRES2, SCUBE1, LILRA1, SP140, PLA2G15, GRAMD4, SHC2, CBFA2T3, TENT5C, VWF, ST8SIA5, SLAMF9, GAPT, TIGD4, MPP1, EMCN, NR2E1, PAX5, CFAP44, RNF217, PEX19, DPF3, ITGA11, TRIM58, CRACR2B, TUSC3, MPIG6B, PKLR, KLF1, KIF27, TUBA3E, PTPRB, HSDL2, SYN1, KLK1, ZBTB32, TNFRSF13C, DTD1, PPP2R5B, MBOAT4, NCKAP5, PRKCA, ARHGAP21, DNAJB4, ADARB1, ACTR3B, F2RL3, KIF26A, ADM, CALY, OR2A1, PDE5A, DDB1, TOX2, BOC, DCP1B, RAB30, MFSD2B, ZNF175, RCL1, MAP3K9, HES1, ADRA2A, TCF3, FECH, JCAD, PTCH1, TMEM250, CAV1, CD300E, CAVIN2, ABCB11, CNR2, CISD2, WHRN, ZNF736, PAQR4, HEMGN, VMP1, CD151, GPR153, ALOX15, TOP1, KIF25, LAG3, SMIM5, TCTN1, LZTFL1, RPS19, DESI1, UGP2, GNA14, ARHGEF37, YPEL3, ITM2C, CDC50A, CCDC88A, LRRC18, CCM2L, RAP2A, ADIPOR1, SLC22A7, TYMS, FOSL1, BMP6, ID2, NPC2, ZNF124, FAM151A, CDH5, FSCN1, ADD2, NDUFA3, NRP2, NDUFAF2, RABEP2, RHBDL3, ADGRG1, CLDN11, ANKRD13B, AZU1, ZNF662, GNAZ, TMEM171, ABCC12, PMP22, PLCL2, HRK, TNFRSF9, NIBAN3, FBXO6, APOBEC3G, KIAA1549, PGAP4, BANF1, TCP11L2, ABCC3, PTP4A3, SAMD7, PSMF1, CCN2, GEN1, NKAIN3, PLA1A, OSBPL10, JCHAIN, EHD2, CDH1, NCEH1, CAVIN1, BEND7, TRIM75, POC1B, NKD2, CCDC80, XK, PALLD, CENPV, PPP2R2C, TMEM273, FCRL1, KEL, SIGLEC10, GPX1, TNFRSF18, TBC1D22B, HAVCR2, HIC1, ASNS, WWC1, OSBP2, GPR146, FHAD1, SLC30A4, GNG7, GABARAPL2, MFGE8, ACP5, SHROOM4, SORCS2, DCUN1D1, SLA2, CD109, PRDM16, GP5, TCL1A, TREML1, AK9, LRRC39, MARK3, BSDC1, EPB41, MCM4, P3H2, TCP11, BBOF1, FBXL7, CDH24, NIPAL1, ILDR2, CCNYL1, DTWD1, IFT20, GPR141, SCN3B, FCRL2, SMIM1, PPP1CB, SELENBP1, KBTBD8, SHLD1, PTGDR2, TUBB1, NXT2, OR2T8, GJB3, SMIM3, CLEC17A, CDC34, PRPF18, ABO, POU2AF1, DEFB1, HBEGF, KRT80, DCLRE1A, BAMBI, FAM107A, PNOC, CR2, DEPDC1B, COL4A3, WIF1, ANKRD6, KIAA0040, MICAL3, MZB1, GUCY1B1, SELP, UBAC1, PLXNB3, EYA2, SAP25, NT5DC2, GPC2, PLPP3, MYL9, GPR160, CALU, DYNLT1, CD22, MXRA7, MRFAP1L2, FAM117B, CALHM1, PBX1, BACE2, LTA, CD163, L1TD1, SNX15, MRRF, FAM171A1, R3HDM4, KCTD14, SMOX, CD33, AUH, RNF212B, PKMYT1, CCDC141, MYCL, TUBB4A, PXT1, DPY19L1, ZER1, ACER2, C3, MB21D2, TLE1, BAX, EPOR, ZMYND15, CD19, NBN, TRIM2, RIMS3, PAQR7, GPX4, TPBG, CXCL12, LRRC32, LRMDA, TMEM178B, LGMN, BLVRB, SNTB1, ARHGEF10, CCDC50, RAD51AP1, ADAMTSL5, LEPR, BAIAP2L2, CABLES1, CAMSAP2, NFIB, CCS, SMTN, ICOSLG, DNAH10, CLEC1B, CXXC5, ASRGL1, ATP9A, F13A1, HYAL3, DUSP3, SEMA3G, PPM1A, MXRA8, PDK4, VAV2, DENND5B, EAF2, SNCA, PALM2AKAP2, LPCAT1, GPR25, NFIX, KLRF1, CDK14, CD72, CD300H, TSPAN9, ANGPT1, PKIG, ZNF214, NARF, OAZ1, L3MBTL1, MYL12A, ELOVL7, NXPH3, ANKEF1, WWTR1, DDB2, PF4V1, MACO1, ST6GALNAC5, TPM4, SLC26A9, MYLK, ZMAT3, FAXDC2, CA2, KIF2A, VWA5B1, RMND5A, PROSER3, CEND1, COL4A1, PNPLA2, PRTFDC1, ALDH1A3, FBXW2, S100A1, ASCC2, CCDC9B, EFR3B, NKG7, MAFF, CLNK, KREMEN2, ENTPD5, ADCY6, CUBN, ADAM19, ZFP2, GYPA, UNC5B, TNFRSF13B, NLRP14, NFASC, MINDY1, P4HTM, TIMP1, FBXO22, SVOPL, OCIAD2, VWCE, HSD3B7, DCAF12, SIAE, OR6N1, RILPL2, PFKP, CCND1, BCAS4, PTPRG, ACOT11, SLC6A4, ZNF860, RPE65, LY6G6C, PLD4, NRG4, KCTD1, UCN2, APOL1, NRG1, FKBP4, SLC6A16, AIF1L, TNS1, APBA1, KLHDC7B, MSC, SSX2IP, RETNLB, PRLR, DOK6, AUTS2, MCOLN2, SPOCD1, SLC15A2, GUCD1, ZFYVE28, SLCO5A1, IER3, MREG, APOBEC3C, C3AR1, LYVE1, SMIM35, RHOC, SLC4A10, PGM5, GLRX5, C2CD4B, SYNDIG1, ATF3, DLL1, EMP1, PHLDA3, KDM5B, GFOD2, SMPDL3A, ANKRD20A1, MEF2C, PLS3, LAPTM5, AGTPBP1, FAM174B, IGF2, BMERB1, ATF7IP2, HHIPL1, PTPRK, TPH2, CCL5, CELF3, DGKD, BTG3, STRADB, FXN, YOD1, CCL22, TPPP, PDE6H, PTP4A1, HPCAL4, NCCRP1, BUB1B, ITGB3, C1QBP, H2AB1, IL1R2, TCF4, HDHD3, MAF1, STX1A, TPST1, LIPC, ALDH1A2, BCL11A, SOCS2, ABRA, NCKAP1, ATP8A2, BDKRB2, NCK2, NLRC4, PLXNA4, C1QC, SAMD10, INSR, BLNK, PAIP2B, RGS18, BHLHA15, VMO1, GIPC2, ICAM4, GLDC, TRAK2, CASKIN2, CX3CR1, HACD4, ZFPM2, ENC1, AHSP, MGP, SLC14A1, SLC25A39, KITLG, SLC25A38, RAB37, AMDHD1, MAP3K7CL, GP1BB, AGAP6, TNNI1, ASB9, TM4SF1, BABAM1
Column: 12967_2026_8485_MOESM5_ESM.xlsx-ST3-Unnamed_20

Paper: PMC13321660
